Paper: PMC8889576
Gene lists read by software from the paper's tables and supplementary files (Rummagene). Names were converted to human gene symbols, whatever the organism studied; row order is not kept.

Column: Table_6.docx-0-Target_genes
Caption: Embase up to October 2021 to determine whether multiple genes are regulated by miRNA-214-5p (**Supplementary Table 6**)  Click here for additional data file
Genes (23): TP53, CIZ1, BMP2, E2F2, FASLG, ROCK1, DPYSL5, DDX5, RAB14, CXCR5, HNF1B, WASL, COL4A1, CRY2, TWIST1, CLIC4, INHBA, PPARGC1B, JAG1, SEMA4C, GLP1R, TM4SF1, SOX4

Column: Table_7.docx-0-Target_genes
Caption: to determine whether multiple genes are regulated by miRNA-214-5p (Supplementary Table 6) and miRNA-141-3p (**Supplementary Table 7**)  Click here for additional data file
Genes (57): RARB, SIX1, KLF9, DOK5, DLC1, HNRNPD, MAP4K4, TTR, ZFR, MCL1, PTEN, NEK6, ROR2, ZEB1, LATS2, CTNNB1, FOXA2, ZNF217, NME1, YAP1, BCL2L13, GSN, RIPK1, KLF12, RBMS3, GLI2, ATF5, KEAP1, PHLPP2, GLS, BDH2, AR, WIPF1, ELF3, JAG1, CDK8, HDAC4, UGT1A1, SIRT1, MNX1, PPP1R12A, TSC1, NCAM1, FUS, RHEB, IGF1R, ZMPSTE24, GAB1, CCDC80, HMGB1, EGFR, IGF2BP2, TP53, STAT4, GOLM1, TRAF5, DAPK1
